Paper: PMC12000508
Gene lists read by software from the paper's tables and supplementary files (Rummagene). Names were converted to human gene symbols, whatever the organism studied; row order is not kept.

Column: 41598_2025_Article_97783.nxml-Table_1-Gene_name
Genes (10): APOA4 B2M CFD COL1A2 CP CSF1R HPS5 MASP2 ORM1 TGFBI

Column: 41598_2025_97783_MOESM4_ESM.xlsx-Supplementary_Table_S1-Unnamed_2
Genes (139): ACTG1 ADIPOQ AGT AHSG ALB ALPP AMBP AMY1A AMY2A ANG ANPEP APOA1 APOA4 APOB APOC3 APOH ATRN B2M BCHE BST1 C1QA C1QB C1QC C1QTNF3 C1R C1S C3 C4A C5 C6 C7 C8A C8B C8G CA2 CDH17 CDH2 CDH5 CFD CFH CFI CLEC3B COL5A1 COL6A2 CP CPN1 CPN2 CSF1R CTBS EFEMP1 ENPP2 EXTL2 F10 F12 F13B F2 F5 F8 FABP4 FETUB FGB FGG FN1 FSTL1 GAPDH GC GGH GPI GPLD1 GPX3 GSN GSTA4 HABP2 HBB HBE1 HEPH HPS5 HRG HSPG2 ICOSLG IGFBP7 IL1RAP ITIH2 JCHAIN KNG1 KRT18 KRT6A LCP1 LDHB LTA4H LUM LYZ MARCO MASP1 MASP2 MATN3 MBL2 MMP2 MST1 MYOC NOTCH1 OGN PGAM1 PGLYRP2 PIGR PKM PLG POSTN PPIA PROC PROS1 PSME4 PTGDS RARRES2 RBP4 RPL5 SCARA5 SERPINA10 SERPIND1 SERPINF1 SERPINF2 SLC25A3 SOD3 SPINK5 SPINT1 TF TFRC TGFBI TGFBR3 TPI1 TXN UGP2 VCAM1 VNN1 VTN VWF XPNPEP2 YWHAB YWHAZ

Column: 41598_2025_97783_MOESM5_ESM.xlsx-Supplementary_Table_S2-Unnamed_2
Genes (232): ACAN ACTN1 ADIPOQ AGT AHSG ALAD ALB ALDOC ALPL ALPP AMBP AMH AMY1A AMY2A ANPEP APOA1 APOA4 APOB APOC3 APOH APP ATRN B2M BCHE BST1 BTD C1QA C1QB C1QC C1QTNF3 C1R C1S C3 C4A C5 C6 C7 C8A C8B C8G CA2 CADM1 CCL26 CD44 CD55 CDH1 CDH11 CDH17 CDH2 CDH5 CETP CFD CFH CFI CHGA CHST3 CKM CLEC3B COL10A1 COL12A1 COL1A1 COL1A2 COL2A1 COL5A1 COL6A1 COL6A2 COL6A3 COL9A1 COMP CP CPB2 CPN1 CPN2 CSF1R CST3 CTBS CTSB DAG1 DKK3 DSG2 DSP EEF1A1 EEF2 EFEMP1 ENO1 ENO3 ENPP2 ENPP3 ENPP6 EXTL2 F10 F12 F13A1 F13B F2 F5 F7 F8 F9 FABP4 FAP FBLN1 FBLN5 FETUB FGA FGB FGG FGL1 FLNB FN1 FSTL1 GAPDH GC GGH GLB1 GOT1 GPI GPLD1 GPX1 GPX3 GSN HABP2 HBB HBE1 HEPH HPS5 HRG HSP90AA1 HSPA5 HSPA8 HSPG2 ICOSLG IGFBP7 IL1RAP ITGBL1 ITIH2 ITIH3 JCHAIN KLKB1 KNG1 KRT13 KRT8 LAMB1 LBP LCAT LCP1 LDHA LDHB LMAN2 LRG1 LTA4H LUM LY86 LYZ MAN1A1 MASP1 MASP2 MATN3 MBL2 MCAM MDH1 MGAM MINPP1 MMP2 MRC2 MST1 MSTN MYOC NCAM1 NEO1 NID1 NID2 NOTCH2 NRP1 OGN OIT3 OLFML3 PDIA3 PEPD PGAM1 PGLYRP2 PIGR PKM PLG PLS3 PMEL POSTN PPIA PRDX1 PROC PROS1 PSAP PSME4 PTGDS PTPRG PTX3 RARRES2 RBP4 RPS14 SDK2 SERPINA10 SERPINC1 SERPIND1 SERPINF1 SERPINF2 SOD3 SPARC SPINK5 SPP1 SPP2 STAB1 TF TFRC TGFBI TGFBR3 TINAG TNC TPI1 TTLL1 TTR UGDH UGP2 VASN VCAM1 VNN1 VTN VWF WDFY3 XPNPEP2 YWHAG YWHAQ YWHAZ
